Paper: PMC11629338
Gene lists read by software from the paper's tables and supplementary files (Rummagene). Names were converted to human gene symbols, whatever the organism studied; row order is not kept.

Column: mmc1.docx-0-Cell_cycle
Genes (12): CDC20, GADD45A, CDKN1A, SKP2, SFN, MAD2L1, CDC25A, CDC25C, E2F2, TGFB2, TTK, CCNA2

Column: mmc1.docx-0-Cell_cycle_1
Genes (12): BUB1B, CCNB2, CHEK1, ESPL1, GADD45B, CDC6, MCM5, CDC45, RBL1, GADD45G, PKMYT1, CDKN1C

Column: mmc1.docx-0-Homologous_recombination
Genes (11): TOPBP1, BLM, RAD54B, XRCC2, BRCA2, POLD3, RAD54L, RAD51D, BRIP1, RAD51, BRCA1

Column: mmc1.docx-0-p53_signaling_pathway
Genes (10): TP73, GADD45B, CDKN1A, CCNB2, GADD45G, RRM2, SFN, SESN2, GADD45A, CHEK1

Column: mmc1.docx-2-Gene
Genes (20): RAD51, CDC6, CHEK1, XRCC2, RBL1, CCNB2, CCNA2, BLM, BRCA1, MYC, CDC20, MCM5, BUB1B, POLD3, BRIP1, BRCA2, CDK6, CDK4, MAD2L1, BRD4

Column: mmc1.docx-3-Target_gene
Genes (5): BRD4, RAD51, BRCA1, CDK4, CDK6
